Paper: PMC8339204
Source: Rummagene, which extracts columns of genes from supplementary tables. Genes are given as human symbols even where the study used another organism, and not in the table's order.

Column: DataSheet1.docx-0-Target
Caption: Click here for additional data file
Genes (5): JAK2, MAPK8, MYD88, STAT3, TLR4
